Paper: PMC6617807
Gene lists read by software from the paper's tables and supplementary files (Rummagene). Names were converted to human gene symbols, whatever the organism studied; row order is not kept.

Column: CNCR-125-2409-s002.docx-0-Gene
Caption: SRC, PMS2, and poly(adenine diphosphate‐ribose) polymerase 1 (PARP1) in OVCAR8 cells (Fig. 7A, Supporting **Table 1**)  Click here for additional data file
Genes (43): ANXA1, ARAF, BRAF, DUSP4, ERCC5, ERRFI1, ESR1, FN1, FOSL1, GAB2, IGF1R, IGFBP2, INSR, ITGA2, JUN, KDR, KIT, MAP2K1, MCL1, MDM2, MTOR, MYC, NKX2-1, NR2F2, PARP1, PDGFRB, PDPK1, PMS2, PPIF, PRKCA, PTK2, RICTOR, RPS6, RPS6KB1, SCD, SDHB, SRC, STAT3, TFAM, TSC1, TSC2, TYRO3, YBX1
